Paper: PMC9136512
Gene lists read by software from the paper's tables and supplementary files (Rummagene). Names were converted to human gene symbols, whatever the organism studied; row order is not kept.

Column: CPR-55-e13240-s001.docx-1-Genes
Caption: min at 37°C with TUBG1, β‐tubulin, CDK5RAP3, LC3B, RPL13 and RPL26 (details in Table **S1**)  TABLE S1 Antibodies used in this paper TABLE S2 Primers used for quantitative RT‐PCR TABLE S3 Sequences of siRNA oligonucleotides  Click here for additional data file
Genes (7): TP53, CCNB1, RPL26, RPL14, MDM2, RPL4, CDK1
